Paper: PMC3166129
Gene lists read by software from the paper's tables and supplementary files (Rummagene). Names were converted to human gene symbols, whatever the organism studied; row order is not kept.

Column: pone.0023868.s002.docx-0-Gene
Caption: found to have altered expression in Gtf2ird1−/− mice, with an adjusted p-value of <0.1 (**Table S2**)  Genes found to have altered expression in the brains of E15.5 Gtf2ird1 −/− mice using microarray analysis.(DOCX)  Click here for additional data file
Genes (11): ACTB ACTL6B AP4M1 AUTS2 GTF2IRD1 KATNAL1 MOSPD3 POLR1D SLC46A3 SLC4A4 TAF6
